Paper: PMC4397718
Source: Rummagene, which extracts columns of genes from supplementary tables. Genes are given as human symbols even where the study used another organism, and not in the table's order.

Column: pgpm-8-063.nxml--Symbol
Caption: HUGO approved name and symbolBCLXLBIMERBB1HER2ERK1ERK2MEKHGFRPD-L1LKB1P53
Genes (55): AKT3, ALK, ARID1A, ATM, BCL2L1, BCL2L11, BRAF, CCDC6, CD274, CDKN2A, CHEK1, CHEK2, CTLA4, DTYMK, EGFR, EML4, ERBB2, FCGR1A, FGFR1, HGF, HLA-A, HRAS, HSP90AA1, KDR, KEAP1, KIF5B, KMT2D, KRAS, MAPK1, MAPK3, MET, NCOA4, NF1, NFE2L2, NOTCH1, NRAS, PDGFRB, PIK3CA, PLK1, PTEN, RB1, RBM10, RET, RIT1, ROS1, SETD2, SMARCA4, STK11, TFG, TP53, TRIM33, U2AF1, VEGFA, VEGFD, WEE1

Column: pgpm-8-063.nxml--Other
Caption: HUGO approved name and symbolBCLXLBIMERBB1HER2ERK1ERK2MEKHGFRPD-L1LKB1P53
Genes (10): BCL2L11, CD274, EGFR, ERBB2, MAP2K7, MAPK1, MAPK3, MET, STK11, TP53
